Paper: PMC11987067
Source: Rummagene, which extracts columns of genes from supplementary tables. Genes are given as human symbols even where the study used another organism, and not in the table's order.

Column: crc-24-0371_supplementary_table_s3_suppst3.xlsx-Supplementary_Table_3-geneID
Genes (374): A2M, ACAN, ACTN2, ADAP1, ADM2, ALCAM, ANGPTL1, ANLN, ANO1, ANO5, APCDD1L, APOBEC3B, ASB5, ASF1B, ASPHD1, AUNIP, AURKB, BACH2, BATF3, BCL2A1, BCL2L12, BDKRB1, BEST4, BIRC3, BIRC5, BLM, BORA, BST2, BUB1, BUB1B, C1GALT1C1L, C3, CALCRL, CAMK2A, CBS, CCDC28B, CCL11, CCL2, CCL5, CCL7, CCL8, CCNA2, CCNB1, CCNE2, CCR10, CD200, CD36, CDA, CDC20, CDC25C, CDC45, CDC6, CDCA2, CDCA5, CDCA8, CDK1, CDT1, CENPA, CENPM, CEP295NL, CEP55, CFAP44, CH25H, CHAC1, CHAF1B, CHTF18, CIMAP1B, CKAP2L, CLDN11, CLSPN, CMPK2, CMYA5, COL10A1, COL1A1, COL4A1, COL4A2, COL5A1, COL7A1, COMP, CPA4, CRLF1, CRTAM, CSF2, CST1, CTSS, CX3CL1, CXCL1, CXCL10, CXCL11, CXCL2, CXCL3, CXCL5, CXCL6, CXCL8, CYBA, CYP3A7, DACH2, DCLK1, DDIAS, DEPDC1B, DIAPH3, DLGAP5, DLL4, DTL, E2F1, E2F2, EGFL7, EGLN3, EHF, EIF4EBP1, ELN, ELOVL2, EME1, EPHA1, ERCC6L, ESCO2, ESM1, ESPL1, ETV7, EVI2A, EXO1, FAIM2, FAM111B, FAM156A, FAM237B, FANCD2, FAT3, FBXO43, FIBCD1, FJX1, FKBP11, FNDC11, FOSL1, FRZB, FSTL3, FZD8, GADD45G, GBP4, GCNA, GCNT4, GDF6, GINS2, GJD3, GLI1, GPNMB, GPR68, GREB1, GRID1, GRIN2A, GRIP2, GTSE1, HAVCR2, HECW2, HERC5, HERC6, HJURP, HLA-B, HLA-F, HROB, HSD17B14, HTR2B, IDO1, IFI27, IFI35, IFI44, IFI44L, IFI6, IFIT1, IFIT2, IFIT3, IFITM1, IGF1, IGFBP6, IGSF10, IL18BP, IL32, IL4I1, IL6, IL7R, INHBE, IQCJ-SCHIP1, IQGAP3, IRF7, ISG15, ITGA8, ITPKA, JAKMIP3, KDM7A, KIF14, KIF18B, KIF2C, KIFC1, KLHL41, KRTAP1-5, LAG3, LAMA3, LEP, LGALS9, LIF, LIPT1, LMNB1, LRRC2, LUZP2, LY6E, MAD2L1, MAF, MAFB, MALL, MARCHF4, MBP, MCF2L, MCM10, MCM2, MCM5, MESP1, MFSD2A, MGP, MKI67, MMP11, MMP12, MMP3, MPP4, MRM1, MTMR7, MX1, MX2, MYBL2, MYDGF, MYOC, NAT14, NCAPG, NCAPH, NDC80, NEIL3, NEK2, NLRP10, NOD2, NOTCH2NLB, NPIPB4, NPNT, NPW, NR0B1, NRG2, NRK, NRXN3, NTSR1, NUAK2, NUDT1, NXPH4, OAS1, OAS2, OAS3, OASL, ORC1, P3H4, PALMD, PAQR4, PCDH1, PCLAF, PDGFD, PGA5, PHGDH, PHKG1, PIH1D2, PIMREG, PKMYT1, PLEKHN1, PLK1, PLPP4, PMAIP1, POC1A, POLA2, POLQ, POSTN, POU2F2, PPM1N, PSG5, PSMB10, PTGDR2, PTTG1, PYCR1, PYCR3, RAD51AP1, RAD54L, RASGRP3, RASSF7, RCN3, RECQL4, REEP4, RGPD2, RHOF, RIGI, RNF125, RNF144B, RPS17, RRAGD, RRM2, RSAD2, RTP4, RUBCNL, RUMY4, SAMD10, SAMD3, SBSPON, SELENOP, SERPINE1, SERPINE2, SESN3, SGO1, SHCBP1, SHOC1, SKA1, SKA3, SLC15A3, SLC16A14, SLC17A9, SLC22A23, SLC23A3, SLC25A10, SLC25A22, SLC25A35, SLC38A5, SLC40A1, SLC5A3, SLC7A8, SMIM43, SMKR1, SNAI3, SORCS2, SPAG5, SPC24, SPC25, STAC, STON2, SULF1, SYNE2, TACC3, TACO1, TCF19, TEDC1, TEDC2, TGM1, THSD7A, TK1, TLDC2, TMEM132A, TMEM229B, TMEM59L, TNFAIP2, TNFAIP3, TNFSF18, TOP2A, TRAIP, TRIP13, TROAP, TRPM8, TSGA10, TTK, TTYH2, TUBB2B, TXNDC12, TXNDC16, TYMP, UBE2C, UFSP1, UHRF1, VCAM1, VKORC1, WDR62, WNT7B, XRCC2, ZNF367, ZNF836, ZWINT

Column: crc-24-0371_supplementary_table_s3_suppst3.xlsx-Supplementary_Table_3-geneSymbol
Genes (374): A2M, ACAN, ACTN2, ADAP1, ADM2, ALCAM, ANGPTL1, ANLN, ANO1, ANO5, APCDD1L, APOBEC3B, ASB5, ASF1B, ASPHD1, AUNIP, AURKB, BACH2, BATF3, BCL2A1, BCL2L12, BDKRB1, BEST4, BIRC3, BIRC5, BLM, BORA, BST2, BUB1, BUB1B, C1GALT1C1L, C3, CALCRL, CAMK2A, CBS, CCDC28B, CCL11, CCL2, CCL5, CCL7, CCL8, CCNA2, CCNB1, CCNE2, CCR10, CD200, CD36, CDA, CDC20, CDC25C, CDC45, CDC6, CDCA2, CDCA5, CDCA8, CDK1, CDT1, CENPA, CENPM, CEP295NL, CEP55, CFAP44, CH25H, CHAC1, CHAF1B, CHTF18, CIMAP1B, CKAP2L, CLDN11, CLSPN, CMPK2, CMYA5, COL10A1, COL1A1, COL4A1, COL4A2, COL5A1, COL7A1, COMP, CPA4, CRLF1, CRTAM, CSF2, CST1, CTSS, CX3CL1, CXCL1, CXCL10, CXCL11, CXCL2, CXCL3, CXCL5, CXCL6, CXCL8, CYBA, CYP3A7, DACH2, DCLK1, DDIAS, DEPDC1B, DIAPH3, DLGAP5, DLL4, DTL, E2F1, E2F2, EGFL7, EGLN3, EHF, EIF4EBP1, ELN, ELOVL2, EME1, EPHA1, ERCC6L, ESCO2, ESM1, ESPL1, ETV7, EVI2A, EXO1, FAIM2, FAM111B, FAM156A, FAM237B, FANCD2, FAT3, FBXO43, FIBCD1, FJX1, FKBP11, FNDC11, FOSL1, FRZB, FSTL3, FZD8, GADD45G, GBP4, GCNA, GCNT4, GDF6, GINS2, GJD3, GLI1, GPNMB, GPR68, GREB1, GRID1, GRIN2A, GRIP2, GTSE1, HAVCR2, HECW2, HERC5, HERC6, HJURP, HLA-B, HLA-F, HROB, HSD17B14, HTR2B, IDO1, IFI27, IFI35, IFI44, IFI44L, IFI6, IFIT1, IFIT2, IFIT3, IFITM1, IGF1, IGFBP6, IGSF10, IL18BP, IL32, IL4I1, IL6, IL7R, INHBE, IQGAP3, IRF7, ISG15, ITGA8, ITPKA, JAKMIP3, KDM7A, KIF14, KIF18B, KIF2C, KIFC1, KLHL41, KRTAP1-5, LAG3, LAMA3, LEP, LGALS9, LIF, LIPT1, LMNB1, LRRC2, LUZP2, LY6E, MAD2L1, MAF, MAFB, MALL, MARCHF4, MBP, MCF2L, MCM10, MCM2, MCM5, MESP1, MFSD2A, MGP, MKI67, MMP11, MMP12, MMP3, MPP4, MRM1, MTMR7, MX1, MX2, MYBL2, MYDGF, MYOC, NAT14, NCAPG, NCAPH, NDC80, NEIL3, NEK2, NLRP10, NOD2, NOTCH2NLB, NPIPB4, NPNT, NPW, NR0B1, NRG2, NRK, NRXN3, NTSR1, NUAK2, NUDT1, NXPH4, OAS1, OAS2, OAS3, OASL, ORC1, P3H4, PALMD, PAQR4, PCDH1, PCLAF, PDGFD, PGA5, PHGDH, PHKG1, PIH1D2, PIMREG, PKMYT1, PLEKHN1, PLK1, PLPP4, PMAIP1, POC1A, POLA2, POLQ, POSTN, POU2F2, PPM1N, PSG5, PSMB10, PTGDR2, PTTG1, PYCR1, PYCR3, RAD51AP1, RAD54L, RASGRP3, RASSF7, RCN3, RECQL4, REEP4, RGPD2, RHOF, RIGI, RNF125, RNF144B, RPS17, RRAGD, RRM2, RSAD2, RTP4, RUBCNL, RUMY4, SAMD10, SAMD3, SBSPON, SCHIP1, SELENOP, SERPINE1, SERPINE2, SESN3, SGO1, SHCBP1, SHOC1, SKA1, SKA3, SLC15A3, SLC16A14, SLC17A9, SLC22A23, SLC23A3, SLC25A10, SLC25A22, SLC25A35, SLC38A5, SLC40A1, SLC5A3, SLC7A8, SMIM43, SMKR1, SNAI3, SORCS2, SPAG5, SPC24, SPC25, STAC, STON2, SULF1, SYNE2, TACC3, TACO1, TCF19, TEDC1, TEDC2, TGM1, THSD7A, TK1, TLDC2, TMEM132A, TMEM229B, TMEM59L, TNFAIP2, TNFAIP3, TNFSF18, TOP2A, TRAIP, TRIP13, TROAP, TRPM8, TSGA10, TTK, TTYH2, TUBB2B, TXNDC12, TXNDC16, TYMP, UBE2C, UFSP1, UHRF1, VCAM1, VKORC1, WDR62, WNT7B, XRCC2, ZNF367, ZNF836, ZWINT
